Paper: PMC8059438
Source: Rummagene, which extracts columns of genes from supplementary tables. Genes are given as human symbols even where the study used another organism, and not in the table's order.

Column: DataSheet_2.xlsx-S2_E_Frequency_of_nodes_in_active_and_repressed_networks-Name
Caption: Click here for additional data file
Genes (700): ABI2, ABL1, ACAP2, ACKR1, ACTB, ACTN4, ACVR1, ACVR1B, ADAR, ADCK2, ADCY2, ADM, ADORA3, ADRA2A, AIM2, AKAP9, AKT1, AKT2, AKT3, ALB, ALPK1, APCS, APP, AR, ARAF, ARID3A, ARMC6, ASAP3, ASCC1, ASPM, ASPSCR1, ATF2, ATF3, ATF6, ATF7, ATM, AURKB, AXIN1, B2M, BAD, BAG1, BAK1, BARD1, BATF, BAX, BCKDK, BCL11A, BCL2, BCL2L1, BCL3, BCL6, BCR, BFAR, BMAL1, BMP2, BMPR2, BMX, BNIP3L, BRAF, BRCA1, BSG, BTK, BTRC, BUB3, C4BPA, C5AR1, CALM1, CALR, CAMK2B, CAMK2D, CAMKK1, CAMKK2, CAMP, CASP3, CASP8, CAV1, CBFA2T3, CBL, CBLB, CBX1, CCDC116, CCDC25, CCL2, CCL20, CCL3, CCL3L3, CCL5, CCM2, CCN2, CCNA2, CCNB2, CCND1, CCND2, CCNE1, CCNH, CCR1, CCR10, CCR2, CCR5, CCR7, CD247, CD36, CD3D, CD3E, CD4, CD40, CD44, CD5, CD74, CD82, CD86, CDC20, CDC37, CDC42, CDCA5, CDCA8, CDH1, CDK2, CDK3, CDK4, CDK5, CDK5R1, CDK6, CDK7, CDK9, CDKN1A, CDKN1B, CDKN3, CDT1, CEBPB, CENPA, CENPM, CENPO, CFLAR, CHD3, CHEK1, CHEK2, CHIC2, CIITA, CILK1, CMTM2, COPS6, CREB1, CREB5, CREBBP, CRIP2, CRKL, CRY1, CSDC2, CSDE1, CSK, CSNK1D, CSNK1E, CSNK1G2, CSNK2A1, CSNK2A2, CSNK2B, CSRP1, CSTF2T, CTCF, CTNNB1, CTNND1, CTSD, CTSS, CTTN, CXCL1, CXCL10, CXCL5, CXCL6, CXCL8, CXCR2, CXCR4, CXCR6, CXXC1, DAXX, DAZAP1, DDIT3, DDR1, DDX19B, DDX39A, DGCR8, DNAJB2, DTL, DUT, DYRK1B, DYRK2, DYRK4, E2F3, E2F4, EFNA1, EGF, EGR1, EIF1AY, EIF2AK2, EIF4B, EP300, EPHA3, EPHA4, EPHB1, ERBB2, ERCC2, ERF, ETF1, ETS1, ETV7, EWSR1, EXOSC3, EZH1, EZH2, FANCA, FASTK, FBXO5, FES, FGF2, FGR, FHL2, FIP1L1, FLNA, FOS, FOSL2, FOXN3, FYN, FZR1, GADD45A, GADD45B, GADD45G, GAK, GATA1, GATA2, GBP1, GBP2, GNA12, GNAI2, GNAZ, GPBP1L1, GPRASP2, GRB10, GRB2, GRK5, GRK6, GSK3B, GSN, GTF2B, GTF2F1, H2BC15, H3-3A, HAGH, HBB, HBEGF, HBZ, HCK, HCLS1, HDAC1, HDAC2, HDAC3, HDAC4, HDAC5, HGS, HIF1A, HIPK2, HIRIP3, HLA-A, HLA-B, HLA-C, HLA-DMA, HLA-DQA1, HLA-DQA2, HLA-DQB1, HLA-DRA, HLA-DRB1, HLA-DRB5, HMGB1, HMGN3, HMMR, HNRNPH3, HNRNPK, HOXC6, HRAS, HSF1, HSFX1, HSP90AA1, HSPA8, ID2, ID3, IFI27, IFI30, IFIT1, IFIT2, IFIT3, IFITM1, IFNG, IGF1R, IGFBP3, IKBKB, IKBKG, IL12A, IL12RB1, IL1B, IL23A, IL2RA, IL4, IL6ST, IRF1, IRF2, IRF3, IRF4, IRF5, IRF6, IRF7, IRF8, IRS1, IRS2, ISG15, ISOC2, ITGAV, ITGB1, JAK1, JAK2, JUN, JUNB, JUND, KIF11, KIF23, KIF2C, KRAS, LAS1L, LCK, LCN2, LEP, LIG1, LIMK1, LIMK2, LIPC, LIPE, LMNB1, LRP1, LRRFIP1, LTF, LYN, LYZ, MAGEA9, MAP3K5, MAP3K7, MAPK1, MAPK14, MAPK15, MAPK3, MAPK6, MAPK7, MAPK9, MATR3, MAX, MBNL3, MCM2, MCM5, MCM7, MDM2, MDM4, MED6, MEF2A, MEF2D, MELK, MLX, MMP2, MMP9, MNAT1, MPP1, MTA1, MX1, MX2, MYC, MYD88, MYL9, NCALD, NCAM1, NCBP2, NCK1, NCK2, NCOA1, NCOA3, NCOA6, NCOR1, NCOR2, NEDD4, NEK10, NEK2, NEK3, NELFB, NFATC3, NFKB1, NFKB2, NFKBIA, NFYA, NFYB, NFYC, NIPBL, NOL7, NOTCH1, NPR2, NR2C2, NR2E1, NR3C1, NR4A2, NTRK1, NUAK1, NUCLEOLIN, NUP107, NUP133, NUP35, OAS1, OAS2, OAS3, OASL, ORC4, PAG1, PAK2, PAK4, PCNA, PDGFRB, PDK2, PDLIM5, PDPK1, PHB2, PHF1, PHKG2, PIAS1, PIAS2, PIK3C3, PIK3CA, PIK3CD, PIK3R1, PIK3R2, PIK3R3, PIN1, PKN1, PLCB2, PLCB4, PLCG1, PLD2, PLEKHA4, PLK1, PLK4, PLSCR1, PML, POLA2, POLB, POLD4, POLR1C, POLR2D, POMC, POP7, POT1, POU2F1, POU2F2, PPARG, PPBP, PPIE, PRDM1, PRDM10, PRIM2, PRKACA, PRKACB, PRKACG, PRKAR1A, PRKCA, PRKCD, PRKCI, PRKCQ, PRKCZ, PRMT3, PSEN1, PSMA6, PSMB9, PSMC3, PSMD11, PSPC1, PTAFR, PTBP1, PTEN, PTGS2, PTK2, PTK2B, PTN, PTPN1, PTPN11, PTPN6, PTTG1, PXN, R3HDM2, RAC1, RAC3, RACGAP1, RACK1, RAD21, RAD51, RAF1, RAN, RANBP9, RAP1A, RARA, RASA1, RB1, RBBP5, RBM17, RBM6, RBX1, RCOR3, RELA, RET, RFX5, RFXANK, RFXAP, RGS1, RGS14, RIPK2, RNF114, RPA1, RPA2, RPS4Y1, RPS6KA2, RPS6KA5, RPS6KB1, RSAD2, RUNX1, RUNX1T1, RUVBL2, RXRA, RXRB, RXRG, RYR1, S100A8, SAP30BP, SDC3, SELPLG, SERPINB9, SERPING1, SETDB1, SF3B1, SFMBT1, SGTA, SH3GL2, SHC1, SIN3A, SIRT1, SIX5, SKI, SKP2, SLC4A1AP, SMAD1, SMAD2, SMAD3, SMAD4, SMARCA4, SMARCB1, SMARCD3, SMN1, SMYD2, SNF8, SNRNP70, SNUPN, SNW1, SOCS1, SOCS3, SOS1, SOX30, SP1, SP100, SP3, SPAG7, SPARC, SPI1, SPIB, SRA1, SRC, SREBF1, SREBF2, SRF, SRPK1, SRPK2, SRXN1, SSBP3, SSBP4, SSX4, STAT1, STAT2, STAT3, STAT5A, STAT5B, STAT6, STK16, STK17A, STK4, STUB1, SUMO1, SUMO2, SUPT4H1, SYK, SYNJ2, TAF1, TAF6, TAF7, TAGLN2, TAL1, TBC1D22A, TBK1, TBP, TCF12, TCF3, TCF4, TDP2, TERF2IP, TFAP2A, TFDP1, TGFBR1, TGFBR2, TGM2, THBS1, THOC1, THRA, TK1, TLE1, TLR2, TNF, TOP2A, TOP2B, TOX, TP53, TPX2, TRAF2, TRAF6, TRIB3, TRIM21, TRIM24, TRIM26, TRIM28, TRIP6, TSC2, TSC22D4, TTF2, TTK, TTN, TUBB2A, TYK2, TYMS, UBA52, UBB, UBC, UBE2A, UBE2C, UBE2D3, UBE2I, UHMK1, UNC119, UPK3A, UQCRB, USF2, USP9Y, UTY, VAMP3, VAMP4, VAV1, VCF1, VCL, VCP, VDR, VHL, VIM, WDR45B, WHR1, WNK1, WWP1, XPO1, XRCC1, XRCC6, YES1, YWHAB, YWHAE, YWHAG, YWHAH, YWHAQ, YWHAZ, YY1, ZAP70, ZBED1, ZBTB16, ZBTB4, ZBTB9, ZC3H7A, ZDHHC11, ZDHHC5, ZFP36, ZFY, ZHX1, ZHX3, ZNF143, ZNF34, ZNF414, ZNF428, ZNF606, ZYX
